Paper: PMC2367553
Source: Rummagene, which extracts columns of genes from supplementary tables. Genes are given as human symbols even where the study used another organism, and not in the table's order.

Column: 1753-6561-1-S1-S151.nxml--Unnamed_0
Caption: Table **1**  Expression phenotypes with the strongest agreement and evidence of linkage for the two normalization proceduresGeneaCHI3L2ZP3PSPHUGT2B17LRAPHLA-DQB1HLA-DPB1DDX17IL16ALG6ICAP-1AHOMER1HSD17B12TM7SF3TNFRSF11ACBR1DSCR2
Genes (17): ALG6, CBR1, CHI3L2, DDX17, ERAP2, HLA-DPB1, HLA-DQB1, HOMER1, HSD17B12, IL16, ITGB1BP1, PSMG1, PSPH, TM7SF3, TNFRSF11A, UGT2B17, ZP3
